Source: Rummagene, which extracts columns of genes from supplementary tables. Genes are given as human symbols even where the study used another organism, and not in the table's order.

Genes (12): APBB1IP, ARID3A, BHLHE41, C5AR1, CPT1B, CRYBG1, FAM227A, HEPHL1, RAB5A, RGS22, RTN4, SPTLC3
Column: DataSheet1.docx-2-Supplementary_Table_3_RNA_and_protein_expression_profiles_in_various_human_tissues
Caption: Click here for additional data file

Paper: PMC9868167
